Paper: PMC8230108
Gene lists read by software from the paper's tables and supplementary files (Rummagene). Names were converted to human gene symbols, whatever the organism studied; row order is not kept.

Column: ijms-22-06241.nxml--Gene_Symbol
Caption: on tissue culture plastic under standard 2D culture conditions and these are summarized in **Table 5**  Genes unique to scaffold compared to growth on tissue culture plasticCLEC3BCOL12A1COL15A1CTGFECM1ICAM1ITGA3ITGA4ITGA6LAMA1MMP10MMP12MMP9SELPTHBS3VCANVTN
Genes (17): COL12A1 THBS3 ITGA4 COL15A1 ITGA6 ECM1 ITGA3 CCN2 MMP9 VCAN MMP12 VTN CLEC3B SELP MMP10 LAMA1 ICAM1
